Paper: PMC11735463
Source: Rummagene, which extracts columns of genes from supplementary tables. Genes are given as human symbols even where the study used another organism, and not in the table's order.

Column: luae246.nxml-Table_2-Gene
Genes (18): TBCE TBX1 STX16 PTH CHD7 CASR GNAS GCM2 PTH1R FAM111A PDE4D HADHA GATA3 CYP24A1 GNA11 HADHB AIRE SLC34A1
